Paper: PMC11336976
Source: Rummagene, which extracts columns of genes from supplementary tables. Genes are given as human symbols even where the study used another organism, and not in the table's order.

Column: ADVS-11-2403093-s002.xlsx-Sheet1-COL9A3
Genes (11): NTRK1 EFNA3 CREB3L1 EPHA2 PIK3CD ITGA5 SYK EFNA1 LPAR1 VEGFC EFNA4
